Paper: PMC12354920 (part 1 of 3)
Source: Rummagene, which extracts columns of genes from supplementary tables. Genes are given as human symbols even where the study used another organism, and not in the table's order.

Column: 41598_2025_15843_MOESM2_ESM.xlsx-subgroup_1_subgroup_2-gene_name
Genes (755): A1CF AADAC AASS ABAT ABCA4 ABCA6 ABCB11 ABCB4 ABCC12 ABCC2 ABCC8 ABCG8 ACADSB ACAN ACOT12 ACSM2A ACSM2B ACSM5 ACSS3 ACTN2 ACTR3C ADAMTS17 ADAMTSL3 ADAR ADCY1 ADCY2 ADGRA3 ADGRL2 ADGRV1 ADH1A ADH1B ADH1C ADH4 ADRA1A AFM AFMID AGMAT AGT AGXT AHSG AJUBA AK3 AK4 AKAP6 AKR1B1 AKR1C1 AKR1C2 AKR1D1 ALB ALDH1L1 ALDH2 ALDH3A2 ALDH4A1 ALDH8A1 ALDOB ALG5 AMBP ANGPTL3 ANKS4B ANO1 AOX1 AP3D1 APBA1 APCS APOA1 APOA2 APOB APOC1 APOC3 APOE APOH APOL2 APOL6 AQP7 ARG1 ARHGEF25 ARL2BP ARPP21 ASGR1 ASS1 ATP2B2 ATP8B1 ATPSCKMT AZGP1 BAAT BAIAP2L1 BAZ1B BHMT BHMT2 BRD7 BRSK1 BRSK2 BTF3L4 C19orf33 C1S C2orf72 C3 C4BPA C4BPB C4orf50 C5 C6 C8A C8B C9 CA5A CACNA1C CACNA1I CACNB4 CADPS CAMK2B CAMP CCDC125 CCDC198 CCDC34 CCDC57 CCL16 CD53 CDC50B CDH8 CDHR2 CDHR5 CDO1 CDV3 CEACAM1 CECR2 CELSR1 CENPV CES1 CES4A CFAP221 CFAP65 CFH CFHR1 CFTR CHP1 CIART CLCN1 CLDN1 CLMN CLSTN2 CMPK2 CNGB1 CNTNAP3B COL11A2 COL13A1 COL16A1 COL18A1 COL22A1 COL2A1 COL4A1 COL4A6 COL5A1 COL6A6 CP CPB2 CPNE3 CPPED1 CPS1 CREB3L3 CRNKL1 CSMD2 CSMD3 CTNNA3 CXCL11 CXCL8 CYB5A CYP27A1 CYP2A6 CYP2B6 CYP2C8 CYP2C9 CYP2E1 CYP2J2 CYP3A4 CYP3A5 CYP4A11 CYP4F3 CYP4V2 CYP8B1 DAAM2 DAB1 DCBLD2 DCHS2 DDAH1 DDX60 DEXI DHCR24 DISP1 DLEC1 DLG2 DMD DMGDH DNAH10 DNAH11 DNAH5 DNAH6 DNAH9 DNAJC22 DPYS DSCAM DST DTNA DTX3L ECI2 ECM2 EEF2K EFCAB5 EFHC1 EGFR EHBP1 EHHADH EIF2AK2 EIF2S3B EIF4EBP2 ELF3 ELMO3 ELN ELOVL2 ELOVL6 ENPP1 EPB41L4B EPB41L5 EPS8 EPSTI1 ERBB3 ERRFI1 ESRP2 ESYT3 ETV1 EVA1A EYA1 F11 F13B F2 F7 F9 FABP1 FAM13A FAM149A FARP1 FARP2 FASN FAT1 FAT2 FAT3 FBLN7 FBN3 FBP1 FBXL7 FBXO24 FBXO25 FBXW2 FCGR2B FCGR3B FGA FGB FGFR2 FGG FGGY FGL1 FHOD3 FKBP1C FKBP9 FKRP FLG FLRT2 FMO3 FN1 FNDC5 FOXA2 FRAS1 FREM2 FRK FSIP2 FTCD FTCDNL1 G6PC1 GABPB1 GABRB2 GABRB3 GABRG2 GABRG3 GADD45B GALNT11 GAS2 GATM GBA3 GBP1 GBP4 GBP5 GC GDA GFRA1 GGH GHR GJB2 GLI1 GLIS3 GLMP GLS2 GLYATL1 GNAI1 GOLGA6L2 GPAM GPATCH11 GPHN GPLD1 GPR85 GPX3 GRAMD1C GREB1 GREM2 GRIA1 GRIA4 GRIN2A GRIN2B GSTA1 GUF1 GYG2 H3-5 H4C2 H4C5 H6PD HABP2 HAO1 HAO2 HECTD1 HECW1 HERC5 HHAT HJV HKDC1 HMCN2 HMGCS2 HNF4A HNMT HNRNPA1L3 HNRNPA2B1 HNRNPU HOOK1 HOXA9 HP HPD HPX HRG HSBP1 HSD17B10 HSD17B6 HSPA12A HYDIN IFI16 IFI44 IFI6 IFIH1 IFIT1 IFIT2 IFIT3 IFITM1 IFT122 IGFN1 IGSF9B IL18R1 IL1R1 IL1RN IMP3 ING2 INHBA INSR IRF6 ISG15 ITIH1 ITIH2 ITIH3 ITPRID1 ITSN1 IYD JAKMIP3 KALRN KATNAL2 KAZALD1 KCNAB1 KCNB2 KCNJ15 KCNQ2 KCTD1 KDSR KIAA0040 KIAA1217 KIF1A KLHL27 KLKB1 KNG1 KRT1 KRT8 KSR2 LAMA1 LAMA2 LAMA3 LAMB3 LASP1NB LBP LEAP2 LGI1 LGR4 LIFR LIPG LIPN LONP2 LONRF2 LPAR2 LRMDA LRP2 LRP5 LRP6 LRRC7 LRRC75A LRRTM2 LRTM3 LTA4H LTBP2 LTF LY6E MAD1L1 MAP2K4 MAPK10 MAPKAP1 MARCKS MASP1 MASP2 MAT1A MDM2 MEAK7 MEGF11 MFGE8 MFSD2A MGST1 MICU3 MLXIPL MLYCD MMP28 MOCOS MOGAT2 MRO MRPL36 MRPL51 MRRF MTARC2 MTO1 MUC12 MUC16 MUC17 MUC19 MX1 MYH1 MYH10 MYH16 MYH7 MYO1B MYOCD MYORG MYRIP MYT1L N4BP1 NAA35 NALCN NDUFS2 NEBL NECTIN3 NEGR1 NF2 NFS1 NFXL1 NHSL1 NINL NKD1 NPFFR1 NR1H4 NR1I2 NR5A2 NRDE2 NRXN1 NRXN2 NSUN5 NTRK3 NUP42 NXF3 OAF OAS2 OAS3 OASL OCLN OIT3 OLFM2 ONECUT1 ONECUT2 OPRM1 ORM1 ORM2 PABPC3 PAH PAPPA2 PAPSS2 PAQR9 PARP9 PC PCBP2 PCCA PCDH15 PCK1 PCLO PDE11A PDE1C PDE8A PECR PEX11A PFKFB1 PHACTR1 PHEX PHF11 PHOSPHO1 PIEZO2 PIPOX PKD1L2 PKD1L3 PKNOX2 PLCH1 PLD2 PLEKHA6 PLEKHG4 PLEKHH2 PLEKHM3 PLG PLPP1 POMT2 PON1 PON3 PPARA PPARGC1A PPFIA1 PPFIBP2 PPP1R1A PPP1R3C PPP2R2C PPP4R3A PROX1 PRRC2C PRXL2B PSD3 PSIP1 PSME1 PTGR1 PTPN3 PTPRF PTPRT PVALB RAD21 RARRES2 RASGRF1 RBFOX2 RBM8A RBP1 RBP4 RCHY1 RCN1 RDH16 RELA RELN RET RFLNB RIMS2 RND3 RNF152 RNF17 ROBO2 ROR1 RP1 RPL10 RPL23 RPL37 RPL37A RPS20 RPS6KA6 RSAD2 RTP3 RYR1 RYR3 SAA1 SAA2 SACK1F SALL1 SAMD9L SCAF11 SCAP SCD SCN11A SCN5A SCN8A SCNN1A SCUBE1 SDC1 SDC2 SDS SEC11A SEC14L2 SELENOP SELL SEMA3A SEMA5A SERINC5 SERPINA10 SERPINC1 SERPIND1 SERPINF2 SEZ6L SFRP1 SFT2D3 SGK2 SH2D4A SH3PXD2A SHROOM1 SHROOM3 SHTN1 SKIDA1 SLC12A1 SLC12A5 SLC13A5 SLC15A4 SLC17A2 SLC1A1 SLC22A1 SLC22A3 SLC22A8 SLC22A9 SLC25A23 SLC25A40 SLC27A2 SLC2A10 SLC30A10 SLC31A1 SLC38A11 SLC38A3 SLC38A4 SLC39A14 SLC41A2 SLC4A10 SLC5A6 SLC6A1 SLC7A2 SLIT2 SLIT3 SMLR1 SMOC1 SOCS6 SORBS2 SOX5 SP110 SP140 SPAG16 SPATA18 SPATA31D1 SPATA6L SPOCK1 SPON1 SPTBN4 SPTLC3 SRD5A2 SRGAP1 SRGAP3 SSR2 ST3GAL6 ST8SIA5 STAT1 STX1B SULT2A1 SUSD4 SYBU SYNPO SYT7 TARBP1 TAT TBC1D32 TCEA3 TCF3 TCTN1 TDO2 TEAD1 TENM3 TENM4 TEX101 TEX261 TF THRSP TIMM21 TLL2 TLR6 TMPRSS2 TNFAIP6 TNFRSF10D TNS3 TOX3 TPRG1 TRABD2A TRABD2B TRIM22 TRIM55 TRMT2A TRMT9B TRPM3 TRPM8 TTBK1 TTC6 TTN TTPA TTR TYRO3 UBALD2 UBE2M UGT2B10 UGT2B15 UGT2B4 UGT2B7 UNC119B UNC13A UNC13C UNC45B UNC80 USP6 VASH2 VAT1L VTN VWA3B WASF2 WSCD1 WWC1 XAF1 XDH ZC2HC1A ZC3H13 ZC3H15 ZCCHC8 ZDBF2 ZDHHC13 ZDHHC9 ZFHX4 ZFP14 ZKSCAN1 ZNF44 ZNF454 ZNF473 ZNF563 ZNF732 ZNF778 ZNF790 ZNF823

Column: 41598_2025_15843_MOESM2_ESM.xlsx-subgroup_1_subgroup_4-gene_name
Genes (810): A1CF AADAC ABAT ABCA13 ABCB11 ABCB4 ABCF1 ABT1 ACOT13 ACOX1 ACSL1 ACSL4 ACSM2A ACSS1 ACTR3 ACTR3C ADARB1 ADGRA3 ADH1A ADH1B ADH1C ADH4 AFF3 AFG3L2 AFM AFMID AGFG1 AGT AGTPBP1 AGXT AHSG AIF1 AIRIM AKR1C1 AKR1D1 ALAS1 ALB ALDH3B1 ALDH4A1 ALDH8A1 ALDOB ALOX5 ALPK1 ALPL AMBP AMPD3 ANG ANGPTL3 ANKS6 ANXA1 ANXA3 AOX1 AP3S1 AP5B1 APAF1 APBA2 APBB1IP APCS APOA1 APOA2 APOB APOC1 APOC3 APOE APOH AQP9 ARFIP2 ARG1 ARHGAP17 ARHGAP26 ARHGDIB ARHGEF18 ARHGEF3 ARHGEF40 ARL4C ARPC2 ARPC3 ARPC5 ARRB2 ARRDC4 ASGR1 ASPH ASS1 ATAD1 ATF5 ATG3 ATIC ATM ATP1B1 ATP5MC2 ATP6V1A ATP6V1B2 ATP8B4 AXIN1 AZGP1 B4GALT5 BAAT BACH1 BACH2 BASP1 BAZ1A BAZ1B BCKDK BCL11A BCL11B BCL2 BCL2A1 BCL3 BCL6 BCL9L BFAR BHMT BHMT2 BID BIN1 BRI3 BTLA BTN3A2 C12orf43 C17orf67 C1R C1S C3 C4BPA C4BPB C5 C6 C8A C8B C9 CA5A CAB39 CALM2 CAMK2D CAMK2N1 CAMK4 CAMKK2 CAMP CAP1 CAPN15 CAPZA1 CARD11 CASP5 CAT CATSPERB CAV1 CBX1 CCDC136 CCDC198 CCDC50 CCDC62 CCDC88C CCL16 CCNDBP1 CCSER2 CD160 CD24 CD247 CD37 CD38 CD3E CD3G CD5 CD63 CD7 CD74 CD79B CDA CDC25B CDC26 CDC42EP3 CDK5R1 CDO1 CEACAM8 CEBPB CEBPD CEBPE CEP120 CEPT1 CES1 CFAP184 CFH CFHR1 CFHR2 CFHR3 CFLAR CHD6 CHMP2A CHMP7 CHP1 CLEC2D CLIC1 CLMN COG7 COL17A1 COPS7B CP CPB2 CPEB4 CPPED1 CPS1 CRACR2A CREB3L3 CREB5 CRP CSF3R CSTA CUX2 CXCL2 CXCR2 CYB561A3 CYB5A CYP2C8 CYP2C9 CYP2E1 CYP3A4 CYP3A5 CYP8B1 CYSTM1 CYTH1 DCK DDAH1 DDR2 DEAF1 DENND11 DHCR24 DHTKD1 DHX38 DICER1 DMGDH DNPEP DNTTIP1 DOCK10 DPYS DSCC1 DST DUSP3 DYNC1H1 DYRK2 DYSF EEF2 EEIG1 EGLN1 EHHADH EHMT1 EIF4E3 EIF4EBP2 ELK4 EMB ENPP1 EPB41L4B EPB41L5 ERLIN1 ERRFI1 ETS1 ETS2 EVL EXOSC10 EYA1 F11 F2 F5 F9 FABP1 FAM110C FAM117B FAM149A FAM53C FAR1 FAR2 FASN FBL FBP1 FBXL5 FBXO9 FCGR2A FCHO1 FCMR FGA FGB FGFR1OP2 FGG FGGY FGL1 FKBP5 FLOT1 FLOT2 FMNL3 FNDC3B FOSL2 FOXK1 FOXO1 FOXP1 FRAT2 FRK FYB1 G0S2 G3BP1 G6PC1 GABARAP GADD45A GAPDH GARRE1 GAS2 GAS7 GATM GC GCA GCC2 GCFC2 GCKR GDA GGA2 GGH GGPS1 GHR GIMAP2 GIMAP6 GIMAP7 GK GLMP GLRX GLT1D1 GLUL GLYATL1 GM2A GMFG GOLGA7B GPAM GPLD1 GPR160 GPX3 GRAP GREM2 GRINA GSN GSTA1 GTF2F1 GTF2I GUF1 GYG1 H3-3B H4C2 HABP2 HAL HAMP HAO1 HAO2 HDAC7 HEATR1 HIP1R HIVEP2 HJV HK3 HLA-DPB1 HLA-DQB1 HLA-DRA HLA-DRB5 HMGB2 HMGCS2 HMGN2 HNF4A HNRNPU HOXB4 HP HPD HPX HRG HSBP1 HSBP1L1 HSD17B4 HSD17B6 HSDL2 HUWE1 HVCN1 HYCC2 IDI1 IER3 IFI6 IFITM2 IFNGR2 IFT20 IKZF3 IL1B IL1R2 IL7R IMPA2 IMPDH1 IRAK3 IRF8 ITIH1 ITIH2 ITIH3 ITK ITPKB ITPR3 JADE2 JAK1 KAT14 KATNAL2 KCMF1 KDM1B KDM4C KDM6B KHSRP KIF13A KIF1B KIF21A KLF2 KLF5 KLHL2 KMT2A KNG1 KNSTRN KRABD4 KREMEN1 L3MBTL4 LARS1 LBH LBP LDHA LEAP2 LEF1 LIMK2 LIN7A LIPG LITAF LMNB1 LPGAT1 LRG1 LRP6 LRPPRC LRRFIP1 LRRK2 LRRN3 LST1 LTB LTB4R LTF LTO1 LY6E LYRM1 LYRM7 MAK MALT1 MAML2 MAP3K13 MAP3K14 MAPK14 MAPKAP1 MARCKSL1 MASP2 MAT1A MCEMP1 MCTP2 MEN1 METTL16 MEX3C MGST1 MICAL3 MLEC MLLT6 MMP8 MNDA MOSPD2 MPC2 MRPL36 MRPL51 MS4A3 MSL1 MSRB1 MTARC2 MTCL2 MTF1 MTHFS MTMR3 MXD1 MXD3 MYC MYCBP2 MYD88 MYO1B MYO1F MYOM1 MYORG NAA30 NADK2 NAMPT NATD1 NCF2 NCF4 NDEL1 NEIL3 NF2 NFATC2 NFATC3 NFE2 NFE2L2 NIBAN1 NIBAN3 NIT2 NLRC3 NLRC4 NNMT NOCT NOP14 NOP53 NOSIP NPIPA1 NR1H4 NRBF2 NSUN5 NSUN7 NUCLEOLIN NUDT16 NUMA1 NUMB NUP42 OAF OAZ2 OBSCN OCIAD2 OLFM4 ORM1 ORM2 OSBPL1A OSBPL2 OSBPL8 OSTF1 P2RY11 P2RY13 PADI2 PADI4 PAK1 PAK2 PAPSS1 PAQR8 PARP1 PATZ1 PAX5 PCCA PCK1 PCMTD2 PCYT1A PDCD4 PDE7B PDLIM7 PECR PELI1 PFKFB3 PFKFB4 PGD PGK1 PGLYRP1 PHC2 PHF1 PHF21A PICALM PIK3C2B PIK3IP1 PIP4K2B PIPOX PKN1 PKP2 PLA2G2A PLB1 PLD1 PLEKHD1 PLG PLSCR1 PPARA PPARGC1A PPIE PPM1K PPP1R1A PPP1R3B PPP1R3C PPP1R3D PPP4R1 PPP4R2 PRAG1 PRKAA1 PRKCD PRKCH PRKD3 PRKDC PRMT1 PROX1 PRPF8 PRR12 PRRC2B PSD3 PSIP1 PTEN PTGR1 PTPN23 PTPN3 PUS1 PXN PYCARD PYGL RAB27A RAB30 RAB5A RAB5B RAB5IF RAB7A RALB RALGPS2 RANBP3 RARRES2 RASGRP1 RASGRP4 RASSF2 RBL2 RBM28 RBM47 RBP4 RBPJ RCAN3 RCHY1 RCOR1 RDH16 RFLNB RGL4 RHOBTB2 RHOG RNASE2 RNASEH1 RND3 RNF141 RRAGD RRM2 RRP8 RTP3 RUNX3 S100A11 S100A12 S100A6 S100A8 S100A9 S100P S1PR5 SAA1 SAA2 SALL1 SAMD3 SAMSN1 SAT2 SBF1 SBK1 SBNO2 SCD SDC1 SDCBP SDS SEC14L2 SEPTIN9 SERPINA1 SERPINA10 SERPINB1 SERPINC1 SERPIND1 SETD1A SH3GLB1 SHKBP1 SIPA1L3 SIRPA SLA SLC12A4 SLC17A4 SLC22A3 SLC25A40 SLC27A2 SLC2A5 SLC38A1 SLC38A4 SLC39A14 SLC39A7 SLC41A2 SLC7A2 SLPI SMAP2 SMARCA4 SMARCC2 SMC6 SMPD4 SNRNP200 SNX27 SNX29 SOCS3 SOCS6 SOD2 SON SORBS3 SOS2 SOX4 SOX5 SP140 SPCS1 SPI1 SPIB SRGN SRPK1 SRRM1 SSH2 ST3GAL4 STAT3 STK17A STK25 STK3 STMN3 STRAP STX3 STXBP2 STXBP3 SULT1B1 SULT2A1 SVIL SWAP70 SYNGAP1 SYT7 TALDO1 TANK TASOR2 TAT TBC1D14 TBC1D9 TCF12 TCF3 TCF7 TCL1A TCOF1 TDO2 TESC TESPA1 TF TIMM21 TLE5 TLR10 TMEM156 TMSB10 TNFAIP2 TNFRSF13C TNFSF8 TNIP1 TNRC6C TOP2B TOP6BL TP53 TPI1 TRAF3IP3 TRAF5 TRAPPC2B TRIB2 TRIM44 TSPO TTC19 TTC7A TTPA TTR TUBA1A TUT4 TXK TXNRD1 TYROBP U2AF2 UAP1 UBAP2L UBE2D1 UBE2D3 UBE2J1 UBR1 UBTD1 UBTF UBXN2B UCP2 UGP2 UGT2B10 UGT2B15 UGT2B4 UPP1 USB1 USP11 USP24 VARS1 VASP VNN1 VTI1B VTN WDFY3 WDFY4 WDR81 WSB2 XPO6 ZC3H12D ZC3H13 ZC3H7B ZHX2 ZKSCAN1 ZMAT2 ZMYM3 ZNF142 ZNF267 ZNF416 ZNF550 ZNF563 ZNF574 ZNF831 ZPR1

Column: 41598_2025_15843_MOESM2_ESM.xlsx-subgroup_1_adenovirus-gene_name
Genes (1439): A1CF A2M AADAC AASS ABCA13 ABCB11 ABCB4 ABCC2 ABCD1 ABCF1 ABHD5 ABLIM2 ABTB1 ACACB ACADSB ACE ACOX1 ACSL1 ACSL5 ACSM2A ACSM2B ACSM5 ACSS3 ACTR2 ACTR3 ACTR3C ADA2 ADAMTS1 ADAMTS9 ADAR ADGRA3 ADGRG3 ADGRL2 ADH1B ADH4 ADIRF ADM ADSS2 AFDN AFF2 AFG3L2 AFMID AGO4 AGT AGTPBP1 AGXT AIF1L AIFM1 AK3 AK4 AKAP12 AKR1D1 ALAS1 ALB ALDH1L1 ALDH2 ALDH3A2 ALDH4A1 ALDH6A1 ALDH8A1 ALDOB ALOX15 ALOX5 ALPK3 ALPL AMBP AMOTL1 AMPD3 ANAPC11 ANAPC15 ANGPTL3 ANKRD18A ANKRD55 ANP32A ANP32B ANXA1 ANXA11 ANXA3 AOX1 AP3S1 APAF1 APBA1 APBB1IP APCS APMAP APOA1 APOA2 APOB APOBEC3A APOBEC3C APOBEC3F APOBEC3G APOC1 APOC3 APOE APOH APOL2 APOL3 APOL6 APOLD1 AQP1 AQP7 ARAP1 ARAP2 ARAP3 ARG1 ARHGAP10 ARHGAP17 ARHGAP24 ARHGAP29 ARHGAP35 ARHGDIB ARHGEF26 ARHGEF3 ARHGEF40 ARL4C ARPC3 ARPC5 ARRB2 ARRDC4 ASGR1 ASL ASPHD1 ASS1 ATAD2B ATF2 ATF7IP ATG10 ATIC ATM ATP10A ATP2C2 ATP5F1E ATP6V1C1 ATP8B1 ATP8B4 ATPSCKMT ATRNL1 ATXN2L AXL AZGP1 B3GNT5 BAAT BAIAP2L1 BAK1 BASP1 BAX BAZ1A BAZ2B BCAR1 BCL11B BCL2L15 BCL3 BCL6 BCL6B BCL9L BCO2 BCORL1 BEX1 BHMT BHMT2 BIN1 BIRC6 BLVRA BLZF1 BOK BPI BRI3 BTBD10 BTN3A1 BTN3A2 BTN3A3 C11orf96 C14orf132 C1GALT1C1 C1RL C1orf115 C3 C4BPA C4BPB C5 C6 C6orf132 C6orf62 C8A C8B C9 CA5A CAB39 CADM1 CADPS2 CAMK2D CAMK2N1 CAMKK2 CAMP CANX CAPN15 CARD10 CARD11 CASKIN2 CASTOR2 CAT CATSPERB CAVIN1 CCDC125 CCDC174 CCL16 CCM2L CCNDBP1 CCNI CCNJL CCNK CCNL1 CCR2 CCR5 CD164 CD177 CD24 CD2AP CD300E CD300LB CD38 CD3G CD5 CD53 CD59 CD63 CD74 CD86 CD8A CDA CDC25B CDC26 CDC34 CDC42EP3 CDC42EP4 CDK12 CDKAL1 CDKL5 CDO1 CEACAM4 CEACAM6 CEACAM8 CEBPA CEBPB CEBPD CEBPE CELF2 CELF5 CENPB CEP19 CEP250 CEP350 CEPT1 CERK CERT1 CFAP91 CFH CFHR1 CFL2 CFLAR CHIT1 CHMP2A CHP1 CHPF2 CHST3 CIMAP1B CIT CKAP4 CLC CLEC2D CLEC7A CLIP4 CLTCL1 CMPK2 CMTM2 CMTM8 CMTR1 CNDP2 CNKSR3 CNN2 CNN3 CNOT1 CNP CNRIP1 COL13A1 COL17A1 COL18A1 COL2A1 CORO2A COTL1 COX4I1 COX7C CP CPB2 CPNE2 CPNE3 CPPED1 CPS1 CREB3L3 CREB5 CRK CRP CRTAP CSRP2 CSTB CTSG CTSS CUL1 CWF19L2 CX3CR1 CXCL14 CXCL2 CXCR3 CYB5A CYB5R5 CYBB CYP1B1 CYP2C8 CYP2C9 CYP2E1 CYP3A5 CYP4F3 CYP8B1 CYSTM1 CYTH1 CYYR1 DAAM2 DACH1 DAPK2 DCAF5 DCK DDAH1 DDX24 DDX27 DDX60 DEF8 DEFA3 DENND1B DENND2B DENND5A DHCR24 DHODH DHRS13 DHTKD1 DHX29 DHX58 DLC1 DMGDH DNAJC5 DNASE1L3 DNASE2 DNMT1 DOC2B DOCK10 DOCK4 DOCK8 DOK3 DOP1A DPYS DRAP1 DSP DST DSTN DTNA DTX3L DYNC1H1 DYSF DZIP1L EBPL ECSIT EEF1A1 EEF1B2 EFHD1 EFHD2 EFNB2 EFTUD2 EGFR EGLN1 EGR2 EHBP1L1 EHD1 EHHADH EI24 EIF2AK2 EIF3J EIF3L EIF4B EIF4E3 EIF4EBP2 ELF1 ELF3 ELK4 ELOB ELOVL6 EMB EMX2 ENO1 ENO3 ENPP1 EP400 EPAS1 EPB41L3 EPB41L4B EPB41L5 EPHB4 EPSTI1 ERAP2 ERBB3 ERLIN1 ERP44 ERRFI1 ETNK2 ETS2 EVA1A EVL EWSR1 EXOSC10 EZH2 EZR F2 F5 F9 FABP1 FAM107A FAM107B FAM110C FAM114A1 FAM149A FAM151B FAM169A FAM53C FAR1 FAR2 FARP1 FASN FAT1 FBP1 FBXL5 FBXO9 FBXW2 FCN2 FES FEZ1 FGA FGB FGD2 FGD5 FGF12 FGG FGGY FGL1 FGL2 FIP1L1 FKBP5 FKBP9 FLACC1 FLOT1 FLOT2 FLT1 FMO2 FN1 FNDC3B FOSB FOSL2 FOXA2 FPR3 FRAT1 FRAT2 FRK FRYL FSCN1 G6PC1 GAB2 GADD45A GAPDH GAPT GAS7 GATA4 GBE1 GBF1 GBP1 GBP3 GBP4 GBP5 GC GCA GCN1 GDA GFOD2 GFRA1 GGH GGNBP2 GHR GIMAP4 GIMAP7 GIMAP8 GIPC2 GJA5 GK GLG1 GLIPR2 GLIS3 GLMP GLT1D1 GLUL GMFG GNA14 GNB2 GNG12 GNS GPAM GPLD1 GPR157 GPR160 GPR174 GPR183 GPSM3 GPX3 GRB10 GREM2 GRN GSE1 GSN GSTA1 GTF2I GTPBP1 GXYLT1 GYG1 GZMK H1-3 H2AC25 H2AZ2 H2BC21 H4C2 HABP2 HADHB HAL HAMP HAO1 HAO2 HAPSTR1 HAUS4 HCFC1 HDAC4 HDLBP HEBP2 HECW2 HELZ HELZ2 HERC5 HERC6 HES1 HESX1 HIP1 HIPK2 HIVEP3 HJV HK3 HKDC1 HLA-DMA HLA-DMB HLA-DPA1 HLA-DQA2 HLA-DRA HLF HMGCS2 HNF4A HNRNPH1 HOXB4 HP HPD HPR HPX HRG HRH2 HSBP1L1 HSD17B4 HSD17B6 HSDL2 HSH2D HSPA12B HYCC2 ICAM3 IDH3A IDI1 IER3 IFI16 IFI27 IFI35 IFI44 IFI44L IFI6 IFIH1 IFIT1 IFIT2 IFIT3 IFIT5 IFITM1 IFITM2 IFITM3 IFNAR1 IGFBP2 IGFBP4 IGSF9B IKZF3 IL10RA IL18 IL1B IL1R1 IL1R2 IL33 IMPA2 IMPDH1 INKA2 INMT INO80 INSR IQCJ-SCHIP1 IQCK IRAK3 IRF5 IRF7 IRF8 IRS2 ISG15 ISG20 ITGA4 ITGAL ITGB7 ITIH1 ITIH2 ITIH3 ITK ITSN1 JADE2 JAK2 JAML JDP2 KALRN KATNAL2 KAZN KBTBD7 KCMF1 KCTD15 KCTD3 KDM2B KDM6B KHDRBS3 KIAA0232 KIAA1217 KIF1B KIF1C KIF20B KIF26A KIF3B KLF10 KLF5 KLHDC7B KLHL2 KLHL7 KLRD1 KMT5B KNG1 KPNA4 KRCC1 KREMEN1 KRT18 KRT19 KRT23 KRT8 L3MBTL2 L3MBTL4 LAG3 LAMA3 LAMTOR4 LAMTOR5 LAP3 LARP1 LARP7 LAS1L LASP1 LBP LCAT LDB2 LDHA LEAP2 LGALS3BP LGALS9 LGMN LGR4 LIFR LILRA5 LIMCH1 LIMK2 LIMS2 LIN7A LIPG LITAF LMCD1 LPCAT2 LPGAT1 LPXN LRG1 LRMDA LRP6 LRRC4 LRRC75A LRRFIP1 LSP1 LST1 LTA4H LTF LY6E MAFK MAGI1 MAK MALT1 MAOA MAP3K13 MAP3K14 MAP3K2 MAP3K20 MAP3K3 MAP4K4 MAP7 MAPK1 MAPK14 MARCHF1 MARK3 MASP2 MAT1A MCC MCEMP1 MCM3AP MCTP2 MDM2 MED13 MED15 MED24 MEF2C MEOX1 METTL9 MEX3A MFSD12 MGAM MGST1 MIB1 MID1 MKLN1 MLEC MLLT1 MLYCD MMP15 MMP25 MMP8 MMP9 MNDA MOB3A MOV10 MPEG1 MPV17L MPZL3 MRC1 MRFAP1 MRO MRPL36 MRPL38 MRPL51 MS4A3 MS4A6A MSL1 MSMO1 MSR1 MSRB1 MSRB2 MTARC2 MTHFR MTHFS MTMR3 MTRF1 MTUS1 MX1 MX2 MXD1 MYCBP2 MYCL MYH10 MYL12B MYL6 MYO10 MYO1B MYO1F MYO1G MYO6 MYORG MYRIP MZB1 NACA NADK2 NAMPT NAPA NARF NATD1 NAV2 NCF2 NCF4 NCOA3 NCOR2 NDEL1 NDRG1 NDUFAF8 NDUFB3 NDUFS5 NEBL NECTIN1 NEDD4 NEK6 NES NEURL1B NFKBIA NHERF2 NHSL1 NHSL2 NIBAN1 NIPSNAP1 NKRF NLRC4 NLRC5 NLRP12 NLRP6 NMI NNMT NOP56 NPAS2 NPAT NPDC1 NR1H4 NR2F1 NR5A1 NR5A2 NR6A1 NRBF2 NRN1 NRXN2 NSUN5 NSUN7 NUAK1 NUB1 NUCB2 NUDT16 NUDT3 NUMB NUP188 NUP205 NUP50 NUP62 NUPR1 OAF OAS1 OAS2 OAS3 OASL OAZ2 OGA OGFOD1 OIT3 OLFM1 OLFM4 OPLAH OR2B6 ORM1 ORM2 OSBPL1A OSBPL8 OSMR OSTF1 OTOF OTUD4 OTUD7A P2RX7 P4HA2 PABPC1 PADI2 PADI4 PAH PAK2 PANX2 PAPSS2 PARP1 PARP10 PARP12 PARP14 PARP9 PATL2 PCCA PCDH17 PCED1B PCGF2 PCK1 PCNT PCYOX1 PCYT1A PDCD11 PDCD1LG2 PDE10A PDE2A PDP1 PDXK PECR PEX5 PFKFB2 PFKFB3 PFKFB4 PGD PGK1 PGLYRP1 PGM1 PGM2 PHC2 PHF11 PHF21A PHLDA1 PHLDB2 PI4K2B PIK3R3 PIM1 PINK1 PIPOX PITPNA PITPNM3 PJA2 PKN3 PKP2 PKP4 PLA2G2A PLAAT4 PLB1 PLCB1 PLD1 PLEKHA4 PLEKHA6 PLEKHG3 PLEKHH2 PLEKHM3 PLG PLIN3 PLP2 PLPP1 PLPPR3 PLVAP PML PMM1 PNPT1 PNRC1 POGZ POLE2 POLK POLR2A POR PPARA PPARGC1A PPM1F PPM1K PPP1R12A PPP1R13B PPP1R14B PPP1R18 PPP1R1A PPP1R3B PPP1R3C PPP1R3D PPP1R9A PPP2R5A PPP4R1 PPP4R2 PPP4R3A PRAM1 PRDM5 PRDX5 PREX1 PRKCQ PRKDC PROCR PROK2 PROX1 PRPF8 PRR12 PRRC2B PRRC2C PSD3 PSIP1 PSMA4 PSMB8 PSMB9 PSMC2 PSME1 PSME2 PTEN PTGR1 PTPN11 PTPN3 PTPRM PTPRN2 PTS PUF60 PXMP2 PXN PYGL QRICH1 RAB13 RAB21 RAB27A RAB2A RAB3D RAB5B RAB5IF RAB7A RAB9A RAI14 RALB RALBP1 RALGAPA2 RANBP6 RAPGEF3 RAPGEF5 RAPH1 RASGRP4 RASL11A RASSF2 RASSF3 RAVER1 RB1 RBBP6 RBFOX2 RBM15 RBM47 RBMS1 RBP1 RBP4 RBP5 RBP7 RBPJ RBPMS RCAN1 RCOR1 RDH16 RDX REC8 RELA RELL1 RETN RFLNB RFX5 RFX7 RGCC RGL2 RGL3 RGL4 RGS2 RHOU RIC8A RICTOR RILPL2 RNASE2 RNASE3 RNASE6 RNASEL RND3 RNF141 RNF144B RNF213 RNF7 RNMT ROBO1 ROCK1 ROGDI ROM1 ROPN1L RP1 RPL10A RPL15 RPL23 RPL27 RPL3 RPL37 RPL37A RPL4 RPL5 RPL6 RPL7 RPS11 RPS16 RPS20 RPS23 RPS24 RPS3A RPS5 RPS6KA2 RPS7 RPS8 RRAGA RRAGD RSAD2 RSF1 RTF2 RUBCN RUFY4 RUNX1 RUNX3 RYR3 S100A11 S100A12 S100A16 S100A6 S100A8 S100A9 S100P SAA1 SAA2 SALL1 SAMD9 SAMD9L SAMSN1 SAT2 SBF1 SBK1 SBNO2 SCD SCFD1 SCML2 SCN8A SDC1 SDC3 SDCBP SDK1 SEC11A SEC14L2 SEC23IP SELE SELENOW SEMA6B SERINC1 SERPINA1 SERPINA10 SERPINB1 SERPINB10 SERPINC1 SERPINF2 SERPING1 SETD1A SETD7 SETX SF3A2 SGCE SGK2 SH2D1B SH3BP5 SH3BP5L SH3D19 SH3GL1 SH3PXD2A SHANK3 SHC1 SHE SHFL SHISA5 SHKBP1 SHROOM4 SIGLEC1 SIPA1L2 SKIC3 SLA SLAMF6 SLAMF7 SLC17A4 SLC22A3 SLC22A9 SLC24A1 SLC25A15 SLC25A40 SLC25A44 SLC27A2 SLC2A10 SLC2A5 SLC37A3 SLC38A4 SLC39A14 SLC41A2 SLC51A SLC6A1 SLC7A2 SLC9A9 SLC9D1 SLFN12 SLFN5 SLIT2 SLK SLPI SMAD1 SMAP2 SMARCA4 SMARCA5 SMC1A SMCHD1 SMG1 SMIM24 SMPD4 SNAI2 SNX29 SOCS3 SON SORBS1 SORBS2 SORL1 SOS2 SOX13 SOX17 SOX5 SP100 SP110 SP140 SPATA6 SPATA6L SPI1 SPNS2 SPOCK2 SPTBN1 SPTLC2 SRF SRPK1 SRRM1 SRRM2 SRSF9 SSH2 ST3GAL4 ST8SIA4 STAB2 STARD10 STAT1 STAT2 STAT5B STOX2 STX3 STXBP2 SUCO SULT1B1 SULT2A1 SVIL SYBU SYMPK SYNJ2BP SYNPO SYT7 TACSTD2 TAF13 TAF15 TALDO1 TANC2 TAP1 TASL TASOR2 TAT TBC1D14 TBL1X TCEAL4 TCF20 TCF3 TCF7L1 TCN1 TCOF1 TDP2 TEAD1 TEAD4 TENT2 TESC TESK1 TESMIN TF TFEC TGFB3 TGM2 THEMIS THOC2 THRA THSD7A TIMM21 TKT TLCD2 TLE1 TLN2 TLR7 TMC8 TMED8 TMEM109 TMEM123 TMEM156 TMEM165 TMEM170B TMEM223 TMEM230 TMSB10 TMTC1 TMX2 TNFAIP1 TNFRSF10D TNFSF10 TNFSF8 TNIP1 TNRC6A TNRC6C TNS1 TNS2 TNS3 TOMM5 TOPORS TP53 TP53I11 TP53INP1 TP53INP2 TPD52L1 TPP2 TPRG1 TPT1 TRAF3IP3 TRANK1 TRAPPC10 TRIM22 TRIM26 TRIM27 TRIM38 TRIM5 TRIM69 TRIOBP TRIR TRMT9B TSEN34 TSHZ3 TSPO TTC27 TTC7A TTLL11 TTPA TUBA1A TUBB6 TXK TXNL4A TXNRD3 TYMP U2SURP UACA UBAP2L UBE2D1 UBE2D2 UBE2L6 UBE2R2 UBE2Z UBE4B UBR1 UBR4 UBR5 UBTD1 UBXN2B UCP2 UGP2 UGT2B4 UNC119B UPP1 UQCRB UQCRQ URM1 USP11 USP18 USP42 VASH1 VASP VAT1 VCAM1 VEGFA VIM VNN2 VPS11 VPS13C VRK2 VSIG10 VSTM1 VTI1B WDFY1 WDR37 WSB2 WSCD1 WWC1 WWTR1 XAF1 XPO5 XPO6 XRN1 YAP1 YBX1 YEATS2 ZBP1 ZBTB16 ZBTB2 ZBTB35 ZBTB38 ZBTB47 ZBTB7C ZC3H13 ZCCHC2 ZDBF2 ZDHHC19 ZDHHC3 ZFTA ZHX2 ZKSCAN1 ZMYM3 ZNF112 ZNF117 ZNF319 ZNF385A ZNF397 ZNF467 ZNF473 ZNF516 ZNF578 ZNF608 ZNF667 ZNF704 ZNF746 ZNF768 ZNF772 ZNF81 ZNF92 ZNFX1 ZPR1 ZSCAN2 ZSWIM1 ZSWIM9 ZZEF1

Column: 41598_2025_15843_MOESM2_ESM.xlsx-subgroup_2_subgroup_3-gene_name
Genes (1487): A1CF ABAT ABCA3 ABCA8 ABCB11 ABCC2 ABCC3 ABCC4 ABCG1 ABI1 ABI2 ABITRAM ABLIM1 ABLIM3 ABO ABRACL ABTB3 ACOT7 ACP1 ACRBP ACSBG1 ACTB ACTG1 ACTN1 ACTR3B ACVR1 ACVR2A ADAM10 ADAM9 ADAMTS9 ADD1 ADD3 ADGRG3 ADI1 ADIPOR1 ADIPOR2 AFAP1 AFAP1L2 AGBL5 AGL AGO1 AGO2 AGPAT1 AIG1 AIM2 AKAP19 AKIRIN2 AKR1B1 AKR7A2 ALB ALDOA ALOX12 ALOX5AP AMD1 AMFR ANAPC5 ANGPT1 ANK1 ANK3 ANKRD10 ANKRD22 ANKRD28 ANKRD33B ANKRD9 ANO6 ANP32E ANTXR2 ANXA7 AP1B1 AP1S2 AP2B1 AP2M1 AP3M2 APCS APOB APOBR APOL2 APOL3 APOL4 APOL6 APP AQP10 AQP9 AR ARF1 ARF3 ARHGAP1 ARHGAP10 ARHGAP18 ARHGAP21 ARHGAP30 ARHGAP32 ARHGAP45 ARHGAP5 ARHGAP6 ARHGDIB ARHGEF12 ARID3B ARID5A ARL15 ARL6IP5 ARL8A ARL8B ARMC8 ARMCX3 ARPC1B ARPP19 ARRB1 ASAH1 ASAP1 ASAP2 ATE1 ATF7IP ATG3 ATL3 ATN1 ATOSA ATP2A2 ATP2A3 ATP2C1 ATP5PD ATP6AP2 ATP6V0C ATP6V0E1 ATP6V1C1 ATP6V1E1 ATP8A1 ATP9A ATXN2 AVPR1A B3GNT5 B4GALT5 B4GALT6 BAAT BABAM2 BACE1 BANK1 BATF BATF2 BAZ1A BBLN BBX BCAP31 BCL2A1 BCL2L14 BCL3 BCR BEND2 BEST1 BET1 BEX3 BEX4 BICD2 BIN2 BIRC5 BIRC6 BLOC1S6 BLTP3A BMP6 BNIP2 BNIP3 BORCS6 BRAF BRAP BRD3 BRI3 BRI3BP BRK1 BRWD3 BSG BTBD2 C11orf58 C12orf75 C12orf76 C19orf12 C19orf33 C1GALT1 C1QA C1QBP C1orf198 C2 C21orf91 C3AR1 C8B CA2 CAAP1 CABP5 CACNG2 CALCOCO1 CALD1 CALHM5 CALM1 CALM3 CALU CAMK2A CAMKMT CAMP CAMTA1 CAMTA2 CAP1 CAPN1 CAPN11 CAPN2 CAPNS1 CAPZA2 CAPZB CARD19 CARMIL1 CASP1 CASP5 CAV2 CAVIN2 CAVIN4 CBL CBR4 CCDC175 CCDC3 CCDC92 CCDC97 CCDC9B CCL2 CCL4L2 CCL5 CCND3 CCNG1 CCNY CCPG1 CCR1 CCR4 CCT5 CCT7 CD109 CD151 CD1C CD226 CD274 CD300A CD36 CD47 CD53 CD84 CD96 CDADC1 CDC14B CDC37 CDC42 CDC42BPA CDC42BPB CDC42SE2 CDHR1 CDIP1 CDK16 CDK19 CDK2AP1 CDKL1 CDKN1A CDR2L CDS2 CDYL CEACAM1 CEBPB CEBPD CEBPZ CELF2 CELF5 CELSR1 CENPW CEP44 CEP68 CERS2 CETN2 CFAP161 CFL1 CGAS CHCHD10 CHD1 CHD9 CHMP3 CHTOP CISD3 CISH CLCN3 CLCN4 CLEC2B CLEC4D CLEC4E CLEC5A CLIC1 CLIC4 CLIP1 CLIP2 CLN8 CLU CMIP CMPK1 CMPK2 CMSS1 CMTM1 CMTM5 CNPPD1 CNST CNTLN COA7 COL5A2 COL5A3 COL6A3 CORO1C COTL1 COX10 COX5B CP CPB2 CPED1 CPNE5 CPQ CPT1A CRACD CRAT CREB3L3 CRKL CRP CRTAP CRYL1 CSDE1 CSF2RB CSF3R CST3 CTDSP2 CTDSPL CTIF CTNNA1 CTNNAL1 CTNS CTSA CTTN CUL4B CUX1 CX3CL1 CXCL1 CXCL10 CXCL11 CXCL5 CXCL9 CXCR1 CXCR2 CYB5R1 CYB5R3 CYFIP1 CYGB CYRIB CYS1 DAAM1 DAB2 DAG1 DAP DAPP1 DBI DBNL DCAF6 DCAKD DCTN2 DCTN4 DDAH2 DDIT4 DDX60 DDX60L DEDD DENND2C DENND4A DENND4C DERA DGKD DGKG DGKH DGKK DHRS9 DHX29 DIAPH1 DLG1 DLST DMAC2 DMTN DNAJA1 DNAJB6 DNAJC15 DNAJC16 DNAJC3 DNAJC4 DNAJC6 DNM1 DNM1L DNM3 DPY19L1 DPY19L3 DPY30 DPYD DRC7 DSE DSTN DTNBP1 DTX3L DUSP22 DYNC1I1 DYNLL1 DYNLL2 DYNLRB1 DYNLT1 DYRK3 DYRK4 EBI3 ECE1 ECPAS EFHD2 EFNB1 EGF EGLN3 EHBP1 EHD3 EID1 EIF1 EIF2AK1 EIF2S1 EIF4E3 EIF4EBP1 EIF4G2 EIF4G3 ELK3 ELMO1 ELOVL7 ELP5 EMC10 EMC3 EMC4 EMD EMP3 ENDOD1 ENKUR ENO2 EPOR EPS15 EPS15L1 EPSTI1 ERBIN ERI1 ERI2 ESYT2 ETFA ETV7 EVA1C EXOC4 EXT2 F11R F13A1 F2R F2RL3 F9 FABP1 FADS1 FADS2 FAM120A FAM174A FAM20B FAM222B FAM50A FAM81B FAS FAXDC2 FBXL17 FBXL4 FBXL5 FBXO6 FBXW11 FCGR3B FEM1B FER FERMT3 FES FEZ2 FFAR2 FGA FGB FGF2 FGG FGL1 FHL1 FKBP1A FKBP1B FKBP8 FLI1 FLII FLNA FNBP1L FNDC3B FNTB FOXJ2 FPGT-TNNI3K FPR2 FRA10AC1 FRMD3 FSTL1 FTH1 FURIN FUT7 FUT8 FXYD5 FYCO1 FYN G0S2 G3BP2 G6PD GABARAPL2 GADD45B GALNT10 GANC GART GAS2L1 GBP1 GBP2 GBP4 GBP5 GBP6 GCH1 GCSAML GDE1 GDI1 GFI1B GGTA1 GIPC3 GLA GLCE GLIPR2 GLUD2 GLYR1 GMNN GMPR GNA13 GNAI3 GNAQ GNAS GNAZ GNB5 GNG11 GNLY GOLM2 GP1BA GP5 GP6 GP9 GPATCH4 GPD1L GPD2 GPM6A GPR141 GPR180 GPR27 GPX1 GPX4 GRAP2 GRB14 GREB1L GRIN3A GRINA GRK2 GRK5 GSAP GSK3B GSTM2 GSTM4 GTF3C6 GTPBP2 GUCY1A1 GUCY1B1 GZMB H2AC19 H2AC4 H2AC6 H2AJ H2AZ1 H2BC3 H3-3A H3-3B H3C13 HABP4 HACD4 HAO1 HBQ1 HDAC5 HDAC9 HECTD4 HERC1 HERC2 HERC5 HGD HGF HIPK3 HK1 HLA-B HLA-E HLF HLTF HMG20B HMGB1 HNF4A HOMER2 HOOK3 HP HP1BP3 HPCAL1 HSD17B12 HSDL1 HSPA2 HSPH1 HTT HYAL3 IDI1 IDO1 IER2 IFI16 IFI27 IFI44 IFI6 IFIH1 IFIT1 IFIT2 IFIT3 IFITM1 IFNAR1 IFNGR2 IFRD1 IGF2BP2 IGF2BP3 IGSF6 IKBKG IL18R1 IL1R2 IL1RN IL32 IL6ST ILDR2 ILK INAFM2 INF2 INPP4B INSIG1 IPO11 IQGAP2 IRF1 IRX3 IRX6 ISCA1 ISCU ISG15 ITFG1 ITGA2B ITGB1 ITGB3 ITGB3BP ITGB5 ITM2B ITPR1 ITPR2 JADE1 JAK1 JAM3 JARID2 JMJD8 JPT1 JSRP1 KCNA3 KCND3 KCNIP2 KCNJ15 KCNK12 KCNMB1 KCNN3 KCTD1 KCTD20 KDELR1 KDSR KIAA0040 KIAA0513 KIAA1191 KIAA1958 KIDINS220 KIF2A KIF3C KIFAP3 KIFC3 KL KLHL7 KLRD1 KMT2C KNG1 KNSTRN LAMC1 LAMP1 LAMP5 LAMTOR1 LAT2 LCA5 LCN2 LCOR LCP2 LDAF1 LDHA LDLRAD3 LDLRAP1 LEPR LEPROT LGALSL LGMN LHFPL2 LIMD1 LIMS1 LIPA LIPH LITAF LMAN1 LMLN LMNA LMNB1 LNPEP LOXHD1 LOXL3 LPP LRBA LRG1 LRRC45 LSM14A LTBP1 LTBP2 LY6E LY96 MACF1 MADD MAGED2 MAML3 MAN1A1 MAN2A1 MAN2A2 MAOB MAP1A MAP1B MAP1LC3A MAP1LC3B MAP3K13 MAP3K7CL MAP4K2 MAP4K5 MAPK1 MAPKAPK2 MAPRE1 MAPRE2 MARCHF2 MARCHF6 MARCKS MAST4 MAT1A MAVS MAX MBD5 MBNL1 MBTD1 MCEMP1 MCTP1 MCUR1 MDK MEA1 MED12L MEF2C MEPCE METTL22 MFAP3L MFN2 MFSD1 MFSD2B MFSD6 MGAM MGAT4B MGAT5 MGLL MGST1 MICB MICOS10 MICU1 MIGA2 MINDY1 MINK1 MIS12 MISP3 MITF MLC1 MLH3 MLLT11 MLLT3 MLST8 MMD MMP28 MMP9 MMRN1 MOB1A MOB1B MOB2 MORF4L1 MPHOSPH6 MPIG6B MPL MPP1 MPP7 MPRIP MR1 MRPL28 MRPL33 MRPL35 MRPS11 MRPS15 MRPS18B MRPS18C MRPS21 MSANTD3 MSN MSRB3 MT-ATP6 MT-ATP8 MT-CO1 MT-CO2 MT-CO3 MT-CYB MT-ND1 MT-ND2 MT-ND3 MT-ND4 MT-ND4L MT-ND5 MT-ND6 MT2A MTERF4 MTFR1L MTHFD2L MTIF3 MTMR10 MTMR12 MTMR2 MTPN MTR MTSS1 MTURN MUC3A MVK MYEOV MYH9 MYL12A MYL6 MYL9 MYLK MYO1C MYO5A MYOM1 N4BP1 N4BP2L1 NABP1 NAGA NALF2 NAP1L1 NBAS NBEA NBN NCAM1 NCK2 NCKAP1 NCKIPSD NCOA2 NCOA3 NCOA4 NCOR1 NDFIP1 NDRG1 NDRG3 NDST1 NDUFAF3 NDUFS6 NEK7 NENF NFAT5 NID1 NIN NIPA1 NIPAL3 NLK NME6 NMI NNMT NNT NOD2 NOTCH3 NPEPPS NPRL3 NPTN NRBP2 NRDC NREP NRGN NRXN3 NSUN7 NT5DC1 NTNG2 NUB1 NUCB1 NUS1 NUTF2 NXF3 OAS1 OASL OAZ1 OCIAD1 ODC1 OIT3 OPHN1 ORC5 ORM1 ORM2 ORMDL3 OSBP2 OST4 OTOF OTUD5 OXTR P2RX1 P2RY1 P2RY13 P2RY14 PABIR2 PACS1 PACS2 PACSIN2 PAIP2 PAM PANX1 PAPSS2 PARD3 PARK7 PARP9 PARVB PATL1 PBX1 PC PCBP1 PCBP2 PCGF5 PCMTD1 PCNP PCP2 PCSK6 PCTP PCYT1B PDCD10 PDCD1LG2 PDE2A PDE3A PDE5A PDGFA PDGFC PDIA3 PDK2 PDK3 PDLIM1 PDLIM5 PEAR1 PECAM1 PEDS1 PELI2 PFKM PGR PGRMC1 PHF11 PHF19 PHF23 PHKB PHTF2 PI4KA PIK3AP1 PIK3C3 PIK3CB PIM1 PIP4K2A PIP5K1C PITPNM2 PKD2 PKHD1L1 PKIG PKM PKN2 PLA2G12A PLA2G4A PLAC8 PLCH1 PLEKHA5 PLEKHG4 PLEKHN1 PLEKHO1 PLOD2 PLSCR1 PLXDC2 PLXNA4 PNKD PNMA1 PNO1 POC1A POC1B POLD2 POLI POLR1B POLR2E POLR2K POLR3GL POMP POR PPBP PPHLN1 PPM1A PPM1L PPP1R1A PPP1R3D PPP2R2D PPP3R1 PPP6R1 PRDM7 PRDX6 PRELID1 PRELID2 PRICKLE1 PRKAB2 PRKACB PRKAR1A PRKAR1B PRKAR2B PRKCA PRKG1 PRKN PROS1 PRTFDC1 PRUNE1 PRXL2B PSAP PSD3 PSMA4 PSMA5 PSMB8 PSMB9 PSMC2 PSMD14 PSME2 PTGER2 PTGS1 PTK2 PTP4A2 PTPA PTPN12 PTPN18 PTPN9 PTPRA PTPRF PTPRJ PTPRS PVALB PYCR2 PYGB QTMAN RAB10 RAB11A RAB11B RAB11FIP3 RAB1B RAB27B RAB31 RAB37 RAB4A RAB6A RAB6B RAB8A RABEP1 RABGAP1L RAC1 RAD54L RAP1B RAP1GAP RAP1GDS1 RAP2B RAP2C RARG RASA1 RASA3 RASGRP2 RBCK1 RBIS RBM47 RBMS1 RBPMS2 RBX1 RC3H2 RCHY1 RCOR3 RDH11 RECQL5 REEP3 REEP5 RELA RELL2 RELN RENBP REPS2 RET RFX1 RFX3 RGS10 RGS18 RGS6 RGS9 RHBDD1 RHEB RHOA RIOK3 RIT1 RMND5A RNF11 RNF214 RO60 ROCK2 ROR1 RPN2 RPS27L RPS6KA1 RRAS RSAD2 RSBN1 RSF1 RSRC1 RSU1 RTL8C RTN1 RTN2 RTN3 RTP4 RUFY1 RYBP S100A11 S100A12 S100A6 SAFB SALL2 SAMD14 SAMD9L SAMHD1 SAMSN1 SARAF SASH3 SAXO6 SCFD2 SCLT1 SCN1B SCYL2 SDC3 SDCCAG8 SDHB SEC14L5 SELENON SELL SELP SEM1 SENP6 SEPTIN11 SEPTIN2 SEPTIN6 SEPTIN7 SERF2 SERINC3 SERPING1 SESTD1 SF3A1 SFI1 SFXN3 SGMS1 SH2B3 SH3BGRL SH3BGRL2 SH3BGRL3 SH3TC2 SHISA5 SHOC2 SHROOM4 SIAE SKAP2 SKI SKIC3 SKP1 SKP2 SLA SLA2 SLAIN2 SLAMF7 SLAMF8 SLC10A3 SLC1A2 SLC1A3 SLC22A3 SLC24A3 SLC27A4 SLC35E1 SLC38A12 SLC40A1 SLC44A1 SLC44A2 SLC51A SLC8A3 SLC9A9 SLIRP SLMAP SMAD2 SMARCA2 SMCO4 SMDT1 SMIM3 SMOX SMS SNAP23 SNAP29 SNF8 SNN SNRNP40 SNRPB SNRPG SNRPN SNX3 SOCS1 SOCS3 SOX4 SP110 SPACA9 SPARC SPATA13 SPECC1 SPINT2 SPOCD1 SPTB SPX SQOR SQSTM1 SREBF2 SRI SRPRA SRSF6 SRSF8 SSBP2 SSX2IP ST3GAL3 ST6GAL1 ST7 STARD8 STAT1 STAT5A STIM1 STK24 STK4 STK40 STMP1 STN1 STOM STON2 STRN4 STX7 SUCLA2 SUCNR1 SUPT20H SUSD1 SVBP SVIP SWI5 SYNM SYTL3 SYTL4 TAB2 TAB3 TACC1 TAGLN2 TAL1 TANGO2 TANK TAOK3 TAP1 TARS1 TARS3 TAT TAX1BP3 TBC1D15 TBC1D22A TBC1D25 TBC1D9B TBX21 TC2N TDO2 TDRP TESPA1 TEX2 TEX9 TFPI2 TGFB1 TGFB1I1 TGFBR1 TGOLN2 THAP11 THAP7 THBS1 THEM5 THOC2 TIA1 TIFA TIMM13 TIPARP TJP2 TLK1 TLN1 TLR1 TMBIM1 TMBIM6 TMED4 TMEM107 TMEM158 TMEM164 TMEM185A TMEM245 TMEM40 TMEM50A TMEM63A TMEM64 TMEM87B TMEM91 TMOD3 TMPPE TMSB10 TMSB4X TMT1B TNFAIP6 TNFRSF10C TNFRSF1A TNFSF10 TNFSF13B TNIK TNNC2 TNPO1 TOLLIP TOM1L2 TONSL TPCN1 TPM1 TPM2 TPM4 TPP1 TPP2 TPST2 TRAFD1 TRAM1 TRAPPC1 TRAPPC2 TRAPPC9 TREML1 TRIM21 TRIM22 TRIM58 TRIQK TRMT2A TSC22D1 TSPAN13 TSPAN18 TSPAN32 TSPAN33 TSPAN9 TTC27 TTC33 TTC39B TTC7B TTLL7 TTYH3 TUBA1C TUBA4A TUBB1 TUBB4B TUBG2 TUBGCP4 TXN TXNDC9 TYROBP UBAC2 UBE2D1 UBE2E3 UBE2H UBE2L6 UBE2M UBE2N UBE3B UBL4A UBQLN1 UBR4 UBXN11 UCK2 UEVLD UIMC1 ULK4 UNC13D UNC45A UPP1 UQCR11 USH2A USP10 USP12 USP22 USP34 USP47 USP9X UXS1 VAPA VAPB VCL VDAC3 VEPH1 VEZT VGLL4 VIL1 VIT VKORC1L1 VNN2 VPS13A VPS37A VPS37B VPS41 VPS8 VWF WASF1 WASF2 WBP1L WBP2 WDR1 WDR12 WDR44 WIPF1 WIPI1 WWP1 XAF1 XK XPNPEP1 XPO7 XPOT XPR1 XYLT2 YEATS4 YIF1B YPEL2 YPEL5 YWHAE YWHAH YWHAQ YWHAZ ZBED6 ZBTB1 ZBTB34 ZC2HC1A ZC3H12B ZC3H15 ZC3H7A ZCCHC17 ZCCHC9 ZDHHC19 ZFAND1 ZFAND3 ZFAND6 ZFYVE21 ZMAT3 ZMIZ2 ZMPSTE24 ZMYM2 ZMYM4 ZMYND8 ZNF185 ZNF219 ZNF302 ZNF32 ZNF646 ZNF664
